Paper: PMC8020982 (part 7 of 7)
Gene lists read by software from the paper's tables and supplementary files (Rummagene). Names were converted to human gene symbols, whatever the organism studied; row order is not kept.

Column: media-9.xlsx-M1_MoMa-Unnamed_0; media-9.xlsx-M2_MoMa-Unnamed_0; media-9.xlsx-NK-Unnamed_0; media-9.xlsx-CD4_T-Unnamed_0; media-9.xlsx-CD8_Memory_T-Unnamed_0
Caption: in validation of BAL, while MALAT1 showed 100% agreement in validation of PBMCs (Table S8,**S9**)  S9 and S10 Tables: Per gene level validation tables for BAL and PBMC groups respectively. Each sheet name corresponds to the cell type presented. Row names indicate the gene being compared, and column names indicate the cohorts being compared: healthy (H), mild COVID (M), severe COVID (S). When differential expression is detected in both the original analysis and validation, the column is labled agree if the change occurred in the same direction and disagree if it is opposite. Other labels indicate where a comparison is not available due to a lack of differential expression detected in the original analysis (na.orig), the validation set (na.val), or both (na.all)
Genes (9): BCL2A1, CTSB, CTSL, IFIT1, IFIT2, IFIT3, MX1, NFKBIA, NUPR1
